Paper: PMC8261504 (part 140 of 183)
Source: Rummagene, which extracts columns of genes from supplementary tables. Genes are given as human symbols even where the study used another organism, and not in the table's order.

Column: ADVS-8-2101458-s006.xlsx-S_Table_8_1_TCGA-Unnamed_199
Caption: Supporting Table 8.1  Click here for additional data file
Genes (570): A2M, ABCD2, ACAA2, ACACA, ACAT2, ACLY, ACP3, ACTG2, ADAM22, ADAMTS20, ADAMTS5, ADAMTS8, ADSL, AGFG1, AGMAT, AGPAT5, AK1, AKR1A1, AKR1C1, ALDH1B1, ALG1, ALS2, ALX3, ANKRD1, ANLN, ANO1, ANP32B, ANXA3, AP1S3, APLP2, APOC2, APOH, ARHGAP11A, ARHGDIA, ARIH1, ARL6IP5, ARRB1, ASAP3, ASCL2, ASF1B, ASGR1, ASPHD1, ATG10, ATL3, ATP2A2, ATP5MC1, ATP6V0B, AURKB, B2M, B3GNT3, BAD, BAHD1, BBS1, BBS4, BCL2L11, BHLHE41, BMI1, BNIP3, BSG, BTBD3, BTD, BTRC, BUB1, BUB3, C12orf75, C1GALT1, C1QA, C1QL1, C1S, C2, C6orf132, CADM1, CALB2, CALD1, CALML3, CAMK2D, CAPN6, CAST, CBFA2T3, CBX4, CC2D2A, CCDC71, CCDC80, CCL27, CCL4, CCR9, CD59, CD9, CD93, CDC16, CDC73, CDK10, CEBPZ, CELF4, CEP120, CERS5, CES1, CHD4, CHSY1, CKAP2, CLCN2, CLDN1, CLDN23, CLP1, CMC2, CNOT6L, CNST, CNTN2, COL21A1, COL28A1, CPAP, CPM, CREBL2, CRLF3, CSTB, CTCF, CUL4B, CXCR2, CYBB, CYC1, CYP1B1, CYP21A2, DAB2, DAZAP2, DDT, DDX17, DDX46, DEGS2, DLG5, DLX2, DMPK, DNAJC10, DPP7, DR1, DSC3, DSG2, DUSP1, DUSP4, EEF1D, EFCAB10, EFHC1, EGF, EIF4EBP2, ELAC2, ELP1, EOLA1, EPB41L4A, EPHA2, ERBB2, ETFA, EVL, EZR, F2R, FADS2, FAM13A, FAM162A, FAM171A1, FAM3C, FAM78A, FBRS, FBXO2, FERMT2, FFAR4, FGF11, FH, FHL2, FIGN, FKBP1A, FKBP3, FLI1, FOXA2, FRMD4B, FST, GABRB3, GADD45G, GAL, GALNT11, GALR2, GATAD2A, GCM2, GCNT2, GCOM1, GDPD1, GINM1, GNA14, GOLM1, GPI, GPR158, GPR68, GPRC5B, GPX2, GPX3, GRIA2, GRPR, GSTM4, GUCY1A1, H1-0, H2BC21, H4C12, H4C13, HABP4, HCFC1R1, HDAC11, HGD, HHEX, HIF1A, HK2, HLA-DMA, HNRNPF, HNRNPH2, HOMER1, HOXA5, HOXB5, HP, HP1BP3, HRH1, HSPD1, ICAM3, ICOS, IDH1, IER3, IFFO2, IFNK, IGF2BP3, IKBIP, IL10, IL11RA, IL17A, IL7, INPP5F, IRAG2, IRF2BP1, IRF7, ISYNA1, ITGAL, ITIH1, ITIH2, ITM2A, ITPKB, ITPKC, ITPR1, JAK2, JAM3, JHY, JPH3, JUN, KAZALD1, KCNA5, KCNMB4, KHK, KIF14, KIF20A, KITLG, KLF10, KLK7, KLRK1, KNL1, KRT17, LAMA4, LANCL1, LARP7, LBX2, LCA5L, LCN2, LDB1, LGALS9, LGMN, LHFPL2, LIPA, LIPC, LRIF1, LYN, MAD2L1, MAGEA6, MAN1C1, MAN2B1, MANF, MAOB, MAP1A, MAP1B, MAP7D1, MAPK10, MAPRE2, MAVS, MBD3, MBTPS1, MCEE, MCL1, MCM6, MELTF, METTL27, MFF, MGAT5, MGP, MIF, MINDY1, MINPP1, MIP, MIS18A, MIS18BP1, MKI67, MMP9, MNAT1, MPZL1, MRPL28, MRPS10, MRTO4, MSH2, MSX1, MT1E, MUC5AC, MX2, MXD4, MYBL1, MYCBP2, MYCN, MYL12A, MYL6, MYLK2, NCK1, NCOA5, NCOA6, NCOR1, NCR3, NDUFA7, NDUFV1, NEURL4, NFE2, NFIB, NFKBIE, NIBAN1, NKAIN1, NMNAT2, NOB1, NOP56, NPC1, NRP2, NUCKS1, NUDT1, NUDT15, NUP107, OLR1, OR51D1, OR5B17, OR5L1, ORC2, OSGIN2, OTC, OXLD1, P2RY4, PABPC1L2A, PARD3, PCDH10, PCYOX1L, PDE4DIP, PDE7A, PDGFB, PDHA1, PDLIM3, PDP2, PERP, PFDN2, PFN2, PGAM5, PGAP3, PGM2, PHGDH, PHOX2A, PHTF1, PIAS2, PIAS3, PICK1, PIERCE1, PIR, PITPNB, PKIG, PLAUR, PLS1, PLXNA2, PMAIP1, POLR1C, POLR1D, PON3, POU2F2, POU4F1, PPOX, PPP1R14A, PPP1R15A, PPP2CB, PPP3CA, PPP3CB, PRDM1, PRF1, PRKCA, PRKDC, PROS1, PRRC2C, PRUNE1, PSMA4, PSMA7, PSMB6, PSMB7, PSMD1, PSME4, PSMG1, PTBP3, PTDSS2, PTGES3, PTP4A1, PTPRD, PTX3, PURB, PZP, QKI, QPCT, RAD17, RAP2A, RAPGEF6, RBBP4, RBMS1, RESF1, RFTN1, RGS5, RIF1, RIMS3, RNF128, RNF17, RNMT, RPE, RPL12, RPL39, RPL5, RPN1, RPS15, RPS18, RPS5, RPS6, RPS6KA3, RPS9, RTN4, S1PR4, SBF1, SBK1, SCAF1, SEC16A, SEC22B, SEC24C, SEL1L, SEMA6A, SEPHS1, SERINC2, SERPINB4, SFRP1, SFT2D2, SGCD, SGK3, SH3BP2, SH3BP5, SH3GL2, SHPK, SHTN1, SIGMAR1, SKAP2, SKP1, SLC25A12, SLC25A24, SLC29A1, SLC2A1, SLC35B4, SLC6A7, SLC7A5, SLC9A1, SLC9B1, SLCO2A1, SLFN11, SMAD7, SMARCD3, SMCO4, SMPD1, SMTN, SMYD5, SOCS2, SPACA6, SPHK1, SPOCK2, SPRY4, SPRYD7, SRD5A2, SST, STK38L, STON2, SUCLG1, SUPT20H, SUZ12, SYNJ2BP, SYNPO2, TACC1, TANC1, TBPL1, TEAD2, TECR, TFAM, TFDP1, TGFA, TGIF2, THBS1, THOC1, TIPARP, TLR2, TMCO6, TMED1, TMEM121, TMEM123, TMEM131L, TMEM176A, TMEM267, TMEM45B, TMEM51, TMT1A, TMTC1, TMX4, TNFRSF1A, TNRC18, TOB1, TOP1, TOP6BL, TPST1, TRIAP1, TRIM21, TRIM37, TROAP, TSC22D2, TSEN2, TUBB3, TWSG1, TXNRD3, UBA7, UBC, UBD, UBE2T, UBQLN2, UFL1, UGCG, UGP2, UNC13A, USHBP1, USP1, USP4, VEGFB, VWA7, WDR6, WFDC12, WNK1, XDH, XYLT1, XYLT2, YARS1, ZBED3, ZBED4, ZBTB46, ZBTB8A, ZFP36L1, ZKSCAN1, ZNF341, ZNF385A, ZNF548, ZNF749, ZNF773, ZSWIM7, ZYX

Column: ADVS-8-2101458-s006.xlsx-S_Table_8_1_TCGA-Unnamed_200
Caption: Supporting Table 8.1  Click here for additional data file
Genes (570): ABCA4, ABCA5, ABCC1, ACP3, ADAM23, ADCY8, ADGRL3, AGBL2, AHCYL2, AHNAK2, AIMP1, AK4, AKAP5, AKIRIN2, ALAD, ALAS1, ALDH1A1, ALOX12, AMD1, ANAPC13, ANAPC15, ANKRD35, ANP32E, ANXA1, ANXA5, AP1G2, AP5S1, APOA1, APOC3, AQP5, ARF1, ARHGAP11A, ARHGAP12, ARMCX2, ARMCX3, ARRB2, ARRDC4, ASAH1, ASPM, ATP5ME, ATP6V1G1, ATP8B4, AXL, BAIAP2L1, BAMBI, BBC3, BCAP31, BCL2L1, BDH2, BGN, BLCAP, BMP3, BPGM, BPIFA1, BPIFB1, BRCA1, BRINP2, BZW2, C1R, C1S, C6orf118, CACNB3, CASP4, CBR3, CBX1, CBX2, CBX4, CCDC172, CCDC69, CCDC9, CCK, CCL2, CCND1, CD28, CD40, CD46, CD5L, CD81, CDC20, CDC50B, CDC7, CDH1, CDK2AP2, CEMIP, CENPI, CENPK, CEP170, CEP290, CEP57, CFH, CHST15, CHST3, CHUK, CIAO2B, CKAP4, CLIP3, CNN1, COBL, COL5A3, COPS3, CORO2B, COXFA4L2, CPAP, CPNE7, CPSF4L, CRABP2, CREBL2, CRIPTO, CRLF1, CRTAC1, CRYBB1, CSF2RB, CSNK2B, CTDSPL2, CTH, CUL4B, CX3CL1, CXCL13, CXCL5, CXCL8, CXCR3, CYB561, CYCS, CYP51A1, DAZAP1, DCLK1, DCUN1D5, DEF6, DHFR, DISP3, DLX2, DPT, DR1, DRD5, DYNC2H1, DYNC2I1, EDEM1, EEIG1, EFEMP2, EFNA1, EFNB1, EIF2B1, EIF2S2, EIF2S3, ELF4, ELOA, ELP1, ENDOG, ENO1, EPCIP, EPHA4, EPHX1, EPN3, ERAP1, ERCC6, ERICH1, ERO1B, ERRFI1, F2RL1, F3, F5, FAAH, FADS1, FAM117B, FAM227B, FAM241B, FANCM, FARSA, FAS, FCAMR, FCMR, FECH, FGA, FGGY, FHIP2B, FILIP1L, FJX1, FKBP5, FLNB, FNBP1L, FOXC1, FTH1, FUBP1, FUCA1, GAA, GALK2, GART, GGN, GIGYF1, GIPC2, GIPC3, GJB3, GNG10, GOLGA2, GOT2, GPC1, GPR162, GPSM2, GRK5, GSTA1, GSTP1, GTPBP1, H3C2, H4C14, HAVCR2, HDLBP, HEPH, HERC2, HIBADH, HIGD1A, HJURP, HLX, HMOX2, HOOK2, HRH1, HSBP1, HSP90AA1, HSPA4L, HTRA1, HTRA2, HTT, HYLS1, IBTK, ICAM4, IDH2, IFIT3, IFNA21, IGFBP3, IGFBP4, IGFBP7, IL11RA, IL17B, IL17D, IL1RAP, IL2RG, IL33R, IMPG1, INAVA, INHBE, INPP4B, INTS14, INTS6L, INTS8, IRAG2, IRAK2, IRF6, IRS1, ISCU, ITGA2, ITM2C, IZUMO1R, JAG1, JCHAIN, KCTD11, KIFAP3, KLHL18, KLK4, KNTC1, KRT1, KRT16, KRT77, KYAT1, LAG3, LAMA2, LAMA3, LAMC2, LAMTOR1, LBP, LCP2, LDHB, LGALS12, LIX1L, LOX, LPIN1, LRP2, LRPAP1, LRRC8C, LTF, LY6E, MAGEA6, MAN2B2, MAP4K2, MAPK1IP1L, MAPK6, MAPK8IP1, MAPK9, MAPT, MARCKS, MAST2, MCM3, MFAP2, MFHAS1, MFNG, MFSD2A, MGST3, MINDY1, MKI67, MLF1, MOV10, MOXD1, MPI, MRPL13, MRPS12, MRS2, MS4A3, MSI2, MTA1, MTMR6, MUC13, MVD, MYCBP, MYCBP2, MYL11, MYL12A, MYL4, NAV2, NEDD4L, NEO1, NET1, NEUROG3, NFAT5, NFKBIB, NFYA, NHERF1, NHLH1, NKG7, NKX3-1, NLK, NOD1, NOL6, NOP14, NPC1, NR1D2, NR5A2, NRP1, NT5DC1, NUDCD2, NUP50, NXPE3, NYNRIN, OAS2, OBSCN, OR1L8, OR4A15, OR52A5, OR5D18, OR8B4, OS9, P2RX4, P2RY6, PAPSS1, PARP2, PARPBP, PC, PCNX1, PDE1A, PDE4DIP, PDGFA, PDGFRA, PDP1, PES1, PGAP1, PGC, PGM1, PHB1, PHGDH, PICALM, PIDD1, PIGC, PKP1, PLA2G2E, PLA2G7, PLAC8, PLD3, PLK2, PLK3, PLPP3, PLPPR3, PLS3, POLD4, POMT2, POU3F4, PPA1, PPIB, PPP4C, PRAP1, PRB1, PRKCB, PRKX, PRLR, PRMT2, PROSER2, PRPF38B, PRPS2, PSMA8, PSMB10, PSMB8, PSMD3, PSMD9, PSMF1, PTGDS, PTGER2, PTPRG, PTPRK, QRFPR, QSER1, RAB11FIP1, RAB13, RAB2A, RAB33A, RAB3GAP1, RAB4A, RAC2, RALB, RAMP3, RARRES1, RASEF, RBL1, RBP5, RECK, RETSAT, RFC2, RGS11, RHOBTB1, RHOT1, RIMBP3, RIN1, RMI1, RNF103, RNF122, RNF213, RNF4, RNGTT, ROPN1L, RORA, RP9, RPA1, RPA2, RPA3, RPL21, RPL22, RPL3, RPL36, RPL36AL, RPL37A, RPL41, RPS15A, RPS27A, RSF1, RUNX1T1, RXFP3, RXFP4, S100A10, SACK1A, SDHA, SEC24A, SERPINA1, SERPINH1, SETX, SFRP1, SFTPB, SGCB, SGMS1, SH3GL2, SH3GLB2, SHISA5, SIAH1, SIMC1, SKP2, SLC16A9, SLC19A1, SLC20A1, SLC22A23, SLC2A2, SLC43A3, SLC44A4, SLC7A11, SLC7A9, SLCO1A2, SLIT2, SMC3, SMIM43, SMPD1, SNIP1, SNRPD2, SNTB2, SPATS2L, SPEF1, SPOPL, SRL, SRRM1, SRSF3, SSH3, SSR1, STAM, STARD7, STAT1, STK32B, STMN2, STOML3, STRN3, SULF2, SULT1B1, SUMO1, SUPT4H1, SURF1, TAF1, TCAF1, TCF12, TCIRG1, TEAD2, TESC, TIGD6, TIMP1, TIMP3, TLK2, TMEM171, TMEM33, TMEM53, TMEM88, TMPO, TNFSF10, TNFSF13B, TPR, TPRG1, TPRKB, TRABD, TRAF3, TREM2, TRIAP1, TRIM24, TRMT61A, TRNP1, TRPM4, TSC22D1, TTF1, TTK, TUBAL3, TUFT1, TULP3, TULP4, UBA52, UBE2A, UBE2K, UCK2, UGT1A1, USP6, USP6NL, USPL1, VAT1, VEGFC, VEZT, VGF, VIP, VOPP1, WASF1, WIPF1, WNT5A, WTAP, YTHDF3, ZBED11, ZC3HAV1L, ZEB1, ZNF160, ZNF277, ZNF354A, ZNF593, ZNF621, ZNF736, ZNRF4

Column: ADVS-8-2101458-s006.xlsx-S_Table_8_1_TCGA-Unnamed_201
Caption: Supporting Table 8.1  Click here for additional data file
Genes (566): AAMP, ABAT, ABCB6, ACADM, ACSF2, ADAM28, ADAMTS5, ADCY6, ADRM1, AGPAT2, AGPS, AHNAK2, AKAP14, AKR1C2, ALDOC, ALKBH1, ALOX5, ANKRD44, AOPEP, APOC3, APOL3, AREG, ARID5B, ARNT2, ARSH, ARVCF, ASS1, ATF7IP2, ATMIN, ATN1, ATP2B4, ATP5ME, AXL, AZIN1, BANF1, BAZ2A, BCL2A1, BCL2L11, BET1L, BGN, BLNK, BOLL, BRCA1, BRI3BP, BST2, BTG3, BTRC, BUB1, BUB1B, C21orf91, C3AR1, C8orf34, C9orf72, CACNA1C, CACNA2D3, CACTIN, CALU, CARHSP1, CASZ1, CAVIN2, CCDC124, CCDC3, CCDC90B, CCKAR, CCKBR, CCL19, CCL3, CCND2, CCR7, CCT5, CD163, CD248, CD27, CD302, CD53, CD55, CD83, CDA, CDC42, CDKN1C, CDT1, CEBPB, CELF1, CEP85L, CFB, CFDP1, CFI, CGN, CHI3L1, CIT, CMTM7, COL18A1, COL9A1, COQ2, COX20, COX4I1, COX6B1, CPNE6, CRB3, CRIP1, CRP, CRYAB, CSN2, CST7, CTBP1, CTDSPL, CTNNAL1, CTSB, CTSO, CUX1, CXCL8, CYLD, CYP2C18, CYP2S1, CYP2W1, CYRIB, DCPH1, DDX17, DDX18, DDX3X, DECR1, DENND2C, DGKZ, DHX29, DNAJB6, DNAJC12, DNASE1L2, DNMT1, DPM3, DPP7, DPYSL3, DPYSL5, DTNA, DUSP2, DYNC1H1, DYSF, E2F5, E2F8, EDARADD, EFEMP1, EFNA4, EFR3A, EGFLAM, EHMT2, EIF1AX, EIF1AY, EIF3C, EIF3M, EIF4EBP2, ELF4, ELMOD1, ENSA, EPCAM, EPDR1, EPS8, EPS8L2, ERCC6, EVX1, EXO1, F2RL1, F2RL2, FABP5, FAIM2, FAM131B, FANCA, FBLN7, FGFR1, FHL1, FLVCR1, FOSL1, FOXM1, FPR1, FUT9, FZD4, GABBR2, GALNT7, GARNL3, GATA2, GBF1, GBP2, GBP6, GDAP1, GFM1, GFRA1, GGH, GK2, GLIS3, GLS, GLUL, GOLGA3, GPKOW, GRB2, GRM6, GSPT1, GTF2IRD2, GTF3C1, H1-2, HAS2, HBEGF, HBS1L, HCK, HCN1, HDAC3, HEG1, HID1, HIVEP2, HKDC1, HLA-F, HLF, HMX3, HNRNPA2B1, HNRNPDL, HNRNPH1, HPN, HR, HSPA14, HSPA1L, HSPA4, IARS1, IER3, IFIT1, IGF2BP2, IGFBP6, IGFBP7, IKBKB, IL17C, IL1RAP, IL1RN, INF2, INSIG1, IRF9, IRS1, ISG15, ITGA2B, ITGA3, ITGA4, ITGA7, ITGAV, JHY, JUN, KAT2B, KCNE3, KCNE5, KCTD8, KDM1A, KDM4B, KDR, KIAA1191, KIAA1958, KIF1C, KIF23, KIF2A, KLF2, KLF5, KLF9, KLK13, KPNA1, KPNA2, KRIT1, KRT2, LACTB, LAIR1, LAMC1, LAPTM5, LBR, LDHA, LEP, LILRB1, LPCAT1, LPIN1, LRPAP1, LSM5, LUC7L2, LYRM9, MAD2L1, MAP3K11, MAPK10, MAX, MC4R, MCM10, MCM2, MCM5, MDC1, MEAK7, MED21, MEF2D, MEIS1, MFGE8, MGST2, MISP, MKI67, MKKS, MLEC, MLLT3, MLLT6, MMP2, MPLKIP, MPZL2, MREG, MRPL12, MRPL22, MRPS24, MSL2, MT2A, MTMR7, MYB, MYEF2, MYO1C, MYO5B, NAA38, NAPEPLD, NARF, NBL1, NCBP2, NCK2, NCLN, NCOA3, NCOA4, NDRG1, NDST2, NDUFB7, NEDD4, NET1, NEUROD1, NFE2L3, NHERF1, NIFK, NIT1, NKD2, NLK, NLRP3, NLRP5, NME1, NOC3L, NONO, NOP58, NOP9, NPC1, NPC2, NPTXR, NQO2, NR1D1, NR2E1, NREP, NSD3, NSMCE1, NUCB2, NUP107, ODC1, OR10Q1, OR51B6, OR5AS1, OSTF1, OTUD1, PALM, PANK1, PAPSS2, PARP6, PBX2, PDGFA, PDGFB, PDGFRA, PGCKA1, PHGDH, PHLDB1, PHTF1, PIK3CG, PITX1, PKN1, PLAAT3, PLAAT4, PLEKHF2, PLPP2, PLSCR4, PNMA1, PNMA8A, PNPO, POLE4, POLR1B, POMK, PON2, PPIF, PPP1CA, PPP2R5B, PPP3CA, PRDX2, PRLR, PROK1, PROM1, PSD4, PSMB8, PSMC4, PSMD3, PSMD4, PSME1, PTBP2, PTP4A1, PTPN3, PTS, PTX3, PWP1, QRFP, RAB3IL1, RAB5IF, RAI14, RALGPS2, RAMP1, RAP2C, RARRES2, RASL11B, RASL12, RBBP4, RBCK1, RBPJ, RC3H2, RCHY1, RELN, RFC3, RGS4, RGS9, RIOX2, RIPK3, RIPK4, RND1, RORB, RPAP3, RPL11, RPL36A, RPS15A, RPS16, RPS6KA6, RRP1B, RSPH4A, RUMY1, S100A12, S100A14, S1PR1, SARAF, SASH1, SCAMP1, SCHIP1, SCIN, SCRG1, SCRN1, SEC14L1, SEC61A1, SEC62, SELENOP, SERINC3, SERPINA10, SERPINB2, SFRP4, SFRP5, SFXN1, SH2D1A, SHC2, SIAH2, SLC15A3, SLC19A1, SLC22A1, SLC25A2, SLC25A37, SLC2A3, SLC30A1, SLC35E3, SLC38A4, SLC39A14, SLC43A3, SLC44A1, SLC6A15, SLC7A5, SLCO2A1, SLPI, SMIM14, SNRPC, SOCS1, SPATA2L, SPDEF, SPDL1, SPRR3, SPTBN1, SQLE, SRR, SRRM2, SSBP3, STAR, STAT6, STC1, STMN2, SULF1, SUN2, TBX2, TCF3, TCF7L2, TDG, TEX2, TFIP11, TFPI, TIGAR, TIGD1, TIMP2, TMED3, TMED7, TMED8, TMEFF2, TMEM106B, TMEM106C, TMEM143, TMSB10, TMT1A, TNFAIP8, TNFRSF11A, TNFRSF18, TNFSF15, TNNI3, TNRC6B, TNXB, TOR1B, TP53INP1, TRIB3, TRIM15, TRIM2, TRIM24, TRIM32, TRIP10, TRMT1L, TRPC3, TSC22D3, TSG101, TSGA10, TUFM, TXNDC16, UBA2, UBA52, UBE2B, UBE2E3, UCK2, UGCG, UNC119B, UQCR10, UQCRC1, UROC1, USP14, USP34, USP37, USP7, VCF2, VLDLR, VWCE, VWF, WDFY1, WSCD1, XPO5, YBX1, YIF1A, ZBTB14, ZC3HAV1, ZEB1, ZFP1, ZFP36L1, ZFP37, ZFPL1, ZFR, ZNF254, ZNF302, ZNF709

Column: ADVS-8-2101458-s006.xlsx-S_Table_8_1_TCGA-Unnamed_202
Caption: Supporting Table 8.1  Click here for additional data file
Genes (560): AARS1, ABCA6, ABCF3, ACADM, ACTA2, ACTG2, ACTN2, ADAM29, ADAMTS1, ADGRE1, AGBL5, AGGF1, AGMAT, AGPAT4, AGT, AKR1C1, ALG11, ALG3, AMY2A, ANKRD55, ANXA5, ANXA8L1, AP1S2, AP2M1, APC2, API5, APLN, APOBEC3B, APOE, APP, ARHGAP12, ARHGAP15, ARL6IP5, ARRB1, ARSA, ASAP2, ASNS, ATG12, ATP1A1, ATP2C2, ATP9A, AURKB, B3GAT3, BBOX1, BCL11A, BCL7C, BDH1, BDNF, BIRC3, BIRC5, BLCAP, BLOC1S1, BMP10, BPTF, BST2, BTBD7, C3, CA2, CACNA2D2, CALML5, CAMKK1, CAMLG, CAND2, CAPN9, CASP3, CASP6, CAV1, CAVIN1, CAVIN3, CBY1, CCKBR, CCL8, CCNA2, CCNC, CCND2, CCPG1, CCRL2, CD248, CD47, CD70, CD9, CD99, CDC20, CDC25A, CDH26, CDKN2B, CELF2, CFLAR, CHD7, CHPT1, CLMN, CNN1, CNNM3, CORO1C, COX8A, CPZ, CRYAB, CS, CSF2RB, CTSD, CTSW, CUL5, CXCL1, CXCL14, CXCL3, CYP2J2, CYTH1, CYTL1, DAAM1, DAGLA, DCDC2, DCUN1D4, DCX, DDAH2, DDIT4, DDR1, DDX46, DDX6, DDX60, DEFB1, DESI2, DHFR, DHRS3, DICER1, DKC1, DKK3, DMRT2, DNM3, DORIP1, DPEP2, DPY19L4, DUSP6, DUSP8, DYRK2, EARS2, EDN2, EFHC2, EGFL6, EHF, EIF2S3, EIF5A2, ELFN1, EOGT, EP400, EPB41L5, EPHB2, EPM2A, EREG, ERG, ERN1, EXOSC8, EZR, FAM161A, FAM216A, FAM32A, FAR1, FBLN5, FCRLA, FGF21, FIBCD1, FKBP11, FKBP2, FKBP9, FLNC, FLVCR1, FNDC5, FOXJ1, FOXO1, FOXO3, FUBP1, FYN, G0S2, GABRA2, GALR2, GATA6, GDI1, GGPS1, GID4, GLUL, GNAI1, GOSR2, GPR18, GPRC5C, GRAMD2B, GRM7, GSPT1, GSTO1, GSTZ1, H1-10, H2AC11, H2AJ, H3-3A, H4C15, HAUS1, HDAC7, HIBCH, HINT1, HK2, HLA-DRA, HLA-DRB4, HMG20A, HMGB3, HMGN4, HNRNPUL1, HOXC10, HR, HSPA14, HSPA2, HSPA4, HSPA4L, HUWE1, HYOU1, ID1, IER5, IFI44, IFITM2, IFNA6, IGF1R, IL17D, IL2RG, INKA2, ITFG2, ITGA3, ITGAL, ITGB3BP, ITPRIPL2, IVNS1ABP, JKAMP, KAT6B, KCTD9, KDELR2, KIF20A, KIT, KLRK1, KNG1, KNTC1, KPNA2, KRT16, KRT19, KRT7, KRT8, KRT80, L2HGDH, L3MBTL3, LAMA2, LAPTM4A, LBR, LCP1, LDLRAD3, LIMA1, LLGL2, LMNB2, LRRFIP1, LRRN3, LTAP1, MAFF, MAGEA10, MALSU1, MAP4K5, MAP7, MAPK3, MBTD1, MCHR1, MCHR2, MCM3, MCM5, MEF2A, MICALL1, MIS18BP1, MMP1, MMP2, MNAT1, MOB1A, MOGAT1, MPDU1, MPDZ, MRPL1, MRPL23, MRPS11, MRPS24, MRTO4, MTF2, MTMR11, MTMR4, MYBBP1A, MYBL1, MYLK, MYOD1, N4BP1, N4BP2L2, NAA15, NAAA, NBR1, NCEH1, NCK2, NDC80, NDUFA2, NDUFAF5, NDUFB5, NDUFS2, NEDD9, NEK2, NEMP1, NFIA, NIBAN2, NIT1, NKX2-2, NOAZFP, NOP56, NPLOC4, NRARP, NSMCE4A, NUDT3, NUP107, NUP54, OLIG3, OLR1, OR1N2, OR51M1, OR8K5, OR8U1, ORAI1, OSER1, OXLD1, P2RY11, P2RY13, P3H2, PAEP, PAFAH2, PALLD, PARD6B, PARPBP, PCLAF, PCLO, PDE10A, PDYN, PECAM1, PEG3, PELI2, PHC3, PHF11, PHLDB1, PICK1, PIF1, PIK3R1, PIM2, PKD1, PKP2, PLCL2, PLLP, PLN, POFUT1, POLD1, POLR3GL, POLR3H, POSTN, POU2F1, PPP1R16B, PPP2R2C, PPP2R3A, PRDX4, PRKACA, PRKAG1, PRKCG, PRKX, PRTN3, PSMB9, PSMC2, PSMD5, PTGR1, PTH1R, PTPRB, PUM3, PVALB, PWWP2B, PXN, RAB12, RAB29, RAB9A, RAMP1, RANBP10, RANGAP1, RAP2A, RASSF3, RBFOX1, RBM24, RCHY1, RCL1, RECQL4, RERE, REST, RHOBTB1, RHOF, RIT1, RNF13, RNF207, RNF4, ROCK1, ROGDI, RORC, RPL11, RPLP0, RPS16, RPS17, RPS27, RSPO2, RXFP2, S100A6, S100B, SAMD1, SAPCD2, SCAF11, SCAMP3, SCD, SDF4, SEC14L1, SEC24D, SEL1L3, SELENOP, SELPLG, SERPINA11, SERPINC1, SERTM1, SETDB2, SFRP5, SGMS1, SHANK2, SKIL, SLC12A7, SLC16A1, SLC1A4, SLC22A3, SLC22A7, SLC25A51, SLC26A3, SLC2A4, SLC31A2, SLC36A1, SLC37A2, SLC4A8, SLC52A3, SLC5A5, SLFN13, SLIRP, SMOC2, SNPH, SNRNP27, SNRPD3, SNTB2, SNX10, SNX16, SNX7, SOD2, SORL1, SOS2, SPATA13, SPATA24, SPEM2, SPSB1, SPTA1, SQLE, SSBP1, SSRP1, SSX1, ST8SIA1, STARD13, STC1, STK38, STRN3, STXBP6, SULT2A1, SUSD4, SYNE3, TBC1D4, TBL1X, TCF7L2, TDRD7, TEAD4, TECPR2, TECR, TES, TFCP2L1, TFDP2, TFPI, TGS1, THBS2, TIAL1, TIMM17A, TIMM17B, TIMM8A, TLN2, TM7SF2, TMBIM4, TMCC3, TMEM43, TMEM45A, TMEM70, TNFSF13, TNP2, TNPO3, TNRC6A, TOB2, TOP2A, TOP2B, TOPBP1, TP53I11, TPM1, TPM2, TPP2, TPR, TRADD, TREH, TRIB1, TRIM22, TRIM29, TRIP13, TSHR, TSPOAP1, TTC9, TUBB6, TUBGCP2, TYMS, UBE2D1, UBE3B, UCHL1, UGP2, USP1, VAV1, VEZF1, VPS35, VRK1, VWDE, WARS1, WDR12, WDR46, WDR5, WIPF1, WNK1, WSB2, XKR3, XRCC4, ZAP70, ZBTB4, ZC3HC1, ZCCHC24, ZER1, ZFHX4, ZG16, ZIC4, ZNF10, ZNF175, ZNF195, ZNF367, ZNF423, ZNF487, ZNF589, ZNF670, ZNG1A, ZSWIM1, ZWINT

Column: ADVS-8-2101458-s006.xlsx-S_Table_8_1_TCGA-Unnamed_203
Caption: Supporting Table 8.1  Click here for additional data file
Genes (558): AASDH, ABCF3, ACADS, ACAP1, ACIN1, ACKR1, ACRV1, ADAM30, ADAMTS6, ADGRG6, ADIPOR2, ADRA2A, AFF1, AGR3, AHR, AIMP2, AIPL1, AK4, ALDH4A1, ALDH5A1, ANAPC5, ANKLE2, ANKRD28, ANKRD9, AOPEP, AP1M1, AP2A2, APBA3, APH1A, APOA1, APOLD1, APPBP2, ARHGAP28, ARHGAP35, ARSJ, ASS1, ATIC, ATN1, ATP12A, ATP1A2, ATP1A3, ATP5MC1, ATP6V1H, AUTS2, AVPR1A, B3GALNT2, B4GALT5, B4GALT6, B9D1, BAG2, BANF1, BARHL1, BATF3, BBX, BCL9L, BCOR, BDNF, BEX4, BLTP1, BOP1, BTBD3, BZW1, CALM3, CALU, CASP9, CASR, CCDC83, CCDC91, CCL17, CCL20, CCL3, CCN1, CCNA1, CCNA2, CCND2, CCNI, CCR3, CCR9, CCSER2, CD3G, CD69, CD86, CDC40, CDC42, CDH6, CDKN3, CDT1, CEACAM8, CEBPD, CEBPG, CEMIP2, CEP112, CEP85, CERS6, CFL2, CHAF1B, CHD2, CHI3L1, CKAP5, CLIP3, CMTM6, CNGA4, CNTFR, COL1A1, COL4A6, COL6A1, COL6A3, CPA6, CREB3L4, CREM, CRIP2, CRISPLD2, CRYBG3, CSTF2T, CTSD, CUL4B, CYBRD1, CYTH2, DAPK1, DARS2, DBF4, DCAF7, DCHS1, DCUN1D1, DDX60, DENND1A, DENND2A, DGKZ, DISC1, DLX2, DNAJC3, DNMT3B, DPP10, DPY19L3, DRC5, DSC2, DST, DTX4, EFHC1, ELK3, ELOVL2, EN1, EN2, ENC1, ENKUR, EPHB3, ESYT2, ETFRF1, EXO5, EXT1, F2RL3, FADS1, FAM193A, FBLIM1, FBRS, FBXO21, FDX1, FGF12, FGFR3, FMO2, FOXA1, FOXD4L1, FOXO3, FOXQ1, FPGT, FRG1, FRRS1, FSCN1, FSIP1, GALM, GALNT6, GAREM2, GASK1B, GBP2, GFPT2, GHRL, GIMAP5, GINS3, GINS4, GJB2, GLO1, GLRA3, GLRX3, GLUD1, GM2A, GNAS, GNB2, GPC1, GPR18, GPR62, GPRIN2, GTF2IRD2, GTF3C6, H2AZ2, H3-3A, H3-4, HADH, HAUS5, HBA1, HBP1, HCAR3, HCFC1, HDAC4, HEG1, HEY1, HIGD2A, HMOX1, HNRNPM, HOXD13, HPGD, HS1BP3, HSD11B1, HSP90AA1, HSPA1A, HSPB8, HSPBAP1, HTR2A, HTR7, ICAM1, IER3, IFI16, IFI35, IGF2, IHH, IKBKB, IL17F, IL17RB, IL1RN, IL20, IL2RB, IL7R, ING3, INTS7, IRAG1, IRAG2, IRGM, ISLR2, ITGA2B, ITGA5, ITGA6, ITGAV, ITGB4, ITPKB, JPT1, KCNE4, KDM3A, KIAA0513, KIF2C, KITLG, KLF2, KLF6, KLHL7, KMT5B, KPNB1, KRT85, LACTB2, LAGE3, LALBA, LDHA, LGALS2, LHB, LHPP, LLGL2, LMNB2, LOXL1, LPAR1, LPAR5, LRMDA, LRRC37A, LSM10, LSM3, LSM4, LSR, LUZP1, LY6E, MACIR, MAFK, MAGEA10, MAMDC2, MAN1B1, MAP1LC3B, MAP4K4, MAPK1, MAPK13, MAPRE1, MATK, MATN2, MBD4, MBNL2, MED15, MEF2D, MERTK, METAP2, METTL6, MEX3C, MFAP3, MGAT2, MGAT5, MIDN, MIMS1, MINPP1, MIX23, MLF1, MMP12, MNX1, MOB4, MPZL1, MRI1, MRPL4, MSN, MT1M, MTG1, MXI1, MYH9, NAA16, NAB1, NANOG, NAP1L1, NCS1, NDC80, NDRG1, NDUFB10, NIP7, NIPSNAP3A, NISCH, NKX6-1, NME1, NNMT, NOL4, NOLC1, NOP53, NPC2, NPEPL1, NPEPPS, NR1D1, NRGN, NSDHL, NT5DC2, NUDT3, NUP107, OR1N1, OR4C16, OR51Q1, OR5T2, OSBPL3, OSR1, P4HB, PAK2, PAPOLA, PARP8, PCLAF, PCNT, PCOLCE, PCP4, PCSK6, PDHA1, PDIK1L, PDLIM1, PELI1, PERP, PEX14, PEX16, PGAP2, PHF10, PHYHIPL, PIK3R1, PKDCC, PLA2G4A, PLAU, PLEKHF2, PLGRKT, PLIN2, PLLP, PLPP1, PLPP3, PLXNB2, POLE2, POLE3, POLR2A, POU1F1, PPAT, PRAME, PRC1, PRDX2, PRIM1, PRKACB, PRKAR1A, PRKAR2B, PRKCQ, PRRG4, PRRX1, PSAP, PSMB7, PSMC1, PSMF1, PSORS1C2, PTOV1, PTP4A3, PTPRN2, PTPRU, PUM2, PVALB, QTRT1, RAB10, RAB23, RAB3D, RAB3IL1, RABAC1, RABGAP1, RABGGTB, RAI14, RALA, RARRES2, RASA1, RBM48, RCBTB2, RCL1, RFK, RGCC, RIMBP3B, RIN2, RMDN3, RNF19B, ROBO1, RPL41, RPLP1, RPS18, RPS27A, RPS6KA4, RRAS, RRM2, RSL1D1, RUBCNL, RUNX1, RUNX2, SAA1, SCARB1, SCGB1D4, SCP2, SEC24B, SEPHS2, SERPINA12, SERPINA5, SERPINB1, SERPINE2, SFN, SFPQ, SFXN3, SIGIRR, SIK3, SINHCAF, SLC16A9, SLC1A3, SLC22A2, SLC25A46, SLC2A5, SLC30A1, SLC38A5, SLC45A4, SLIT1, SLIT3, SMARCC2, SMC5, SMOC2, SNAI1, SNRNP27, SOCS3, SOS1, SOS2, SPAG6, SPAG9, SPAM1, SPARCL1, SPATA7, SPIB, SPOCK1, SPON2, SPP1, SPP2, SSBP4, STAT2, STEAP3, STIP1, STRBP, STX3, SUCLG2, SUMO4, SYBU, SYPL1, TACC3, TACR3, TBC1D10B, TBX5, TCAF1, TCN2, TCOF1, TEP1, TERF2, TFG, TFRC, THBS3, TJP3, TLCD4, TMBIM6, TMEM229A, TMEM33, TMSB4X, TNFAIP3, TNFRSF10D, TNFRSF18, TOM1, TP53, TPD52L2, TPRG1L, TRA2A, TRIM14, TRIM22, TRPM6, TRPV4, TTC12, TUBB3, TUBGCP4, TULP4, UBE2D2, UBXN6, UCHL1, UFSP2, UQCRC1, UQCRC2, UQCRQ, VAMP7, VAPB, VAV3, VKORC1, VPS41, VPS53, VRK1, VRK2, VTN, VWF, WDR76, WSB1, XKR5, XPO1, YWHAB, YWHAZ, ZBTB14, ZBTB18, ZDHHC2, ZDHHC20, ZFP1, ZGPAT, ZNF260, ZNF32, ZNF385B, ZNF589, ZNF669, ZSWIM6

Column: ADVS-8-2101458-s006.xlsx-S_Table_8_1_TCGA-Unnamed_204
Caption: Supporting Table 8.1  Click here for additional data file
Genes (559): AARSD1, ACADM, ACADS, ACADSB, ACKR3, ACSL1, ACTN1, ADAM10, ADAM19, ADAM32, ADAMTS4, ADAMTS5, ADCY6, ADD3, AGMAT, AHI1, AKAP9, AKR1C3, ALDH2, ALDH3B2, ALKBH5, ANGEL1, ANXA3, ANXA4, AP4M1, ARG2, ARHGDIA, ARL4A, ARPP19, ATG16L2, ATIC, ATM, ATP13A3, ATP1A3, ATP2C1, ATP4B, ATP5MC3, ATP8B1, AURKB, AXIN1, B4GALT4, BAG5, BBX, BCAM, BCAR3, BCL2L1, BCL6, BCL7A, BEND6, BET1L, BIRC3, BIRC5, BMP2, BMP2K, BMPR2, BOD1, BRD4, BTN3A3, BTRC, BUB1B, C1orf54, CA11, CALB2, CALM1, CALM3, CAMK2N1, CAMKV, CAPN1, CAST, CBFB, CBL, CCDC15, CCDC28A, CCDC6, CCDC71, CCN4, CCNA2, CCNI, CD109, CD302, CD3G, CD44, CDH2, CDK1, CDK4, CDKN1C, CDKN3, CDO1, CENPK, CFAP206, CFB, CFHR1, CHAC1, CHN1, CHN2, CHRNA5, CHST1, CIRSR, CLIP4, CLK4, CLTB, CMBL, CMPK1, CNOT6, CNPY2, COA1, COL1A2, COL27A1, COL8A2, COPZ2, COX7A2, CPN1, CR1L, CREB5, CREBBP, CRYAB, CSF2, CSNK1D, CST7, CTNND2, CTSL, CXCL8, CYFIP2, DAD1, DDIT4L, DEGS1, DEK, DEPDC1B, DKK3, DLC1, DLGAP2, DLST, DNAH5, DNAJA2, DNAJB9, DRG2, DSC1, DUSP1, DUSP2, DYNC1LI1, E2F6, ECPAS, EDN2, EFCAB11, EGFL7, EIF4EBP1, ELAPOR1, ELAVL1, ELK3, EMP3, ENDOD1, ENSA, ERICH3, ERO1A, EVC2, F11R, FADD, FANCA, FBXO32, FERMT1, FGD6, FGFR2, FIGNL1, FKBP5, FLOT2, FNBP1L, FRAT2, FSCN1, FTO, FZD1, FZD7, GAB2, GADD45G, GALE, GAS1, GAS2L3, GAST, GATA4, GCFC2, GEMIN2, GEN1, GET1, GFPT1, GFPT2, GH2, GINS1, GLDC, GLI4, GLIPR1, GLO1, GMPR, GNAI1, GNB1, GNB4, GNG12, GNPTAB, GNS, GOLGA7, GON7, GOT2, GP5, GP6, GPAA1, GPC4, GPD1, GPT2, GPX3, GRB10, GRK6, GYPC, H2AC8, H2AX, H2BC11, H2BC12, HACD4, HACE1, HARS1, HCCS, HCST, HDAC5, HEBP1, HERC2, HES1, HIF1A, HLA-DQA2, HLX, HNRNPA2B1, HNRNPF, HOXA4, HOXA7, HOXC10, HSPD1, HSPE1, HTR1A, HTRA1, IER3, IFIH1, IFITM2, IFNAR2, IGFBP5, IGIP, IL18, IL6, IMPDH1, INAVA, INHBA, INPPL1, INSRR, IQGAP2, ITGA2, ITGA3, ITGAL, ITGB1, ITM2A, ITSN1, IVD, IVNS1ABP, JUP, KCNA5, KCNJ3, KCTD18, KDSR, KEAP1, KIR2DL5A, KISS1R, KIT, KLHL13, KLKB1, KLRF1, KRT10, KRT7, L1CAM, LAD1, LAMA4, LARGE1, LAT, LBX1, LCP2, LDB1, LDLRAD4, LEMD3, LETM1, LGALS3BP, LGALS8, LIPF, LMNB2, LMO7, LPAR2, LPAR6, LRIG1, LRP8, LRRC8C, LRRFIP1, LRTM2, LSM4, LST1, LUC7L2, LYN, MAD2L2, MALL, MARVELD3, MBNL1, MCTP2, ME1, ME3, MED10, MED28, MEDAG, METRN, MINDY3, MOBP, MPZL1, MRPS10, MSMB, MTCL1, MTHFD1L, MYEOV, MYL11, MYO10, MYO6, MYOM2, NAA15, NAAA, NCLN, NCOA1, NDUFAF3, NECAP2, NECTIN2, NEFL, NEK7, NES, NFE2L2, NFIB, NFKB1, NIF3L1, NLRC5, NLRP2, NME3, NODAL, NOG, NPC1, NQO1, NR1H3, NREP, NRXN2, NSMCE4A, NUCB1, NUCKS1, NUMB, NUP37, OCEL1, OGA, OGT, OR4C11, OR51I1, OR8H1, OR8J1, OSR2, PAK1, PAPPA, PBX3, PCBP2, PCDHA1, PCGF6, PDLIM3, PECAM1, PENK, PFKP, PHYH, PIGA, PIH1D1, PIK3CB, PIK3R1, PINK1, PJA2, PLK2, PLP2, PLTP, PLXNC1, PMPCB, POGLUT2, POLR3B, POP7, PPA1, PPIA, PPIB, PPL, PPP1R16B, PPP1R3C, PPP6R3, PRAMEF2, PRDX2, PRIM2, PRKCA, PROX1, PSCA, PSIP1, PSMD7, PTAFR, PTBP3, PTH2, PTPN12, PTPN22, PTPRT, PTRH2, RAB11FIP1, RAB1A, RAD21, RAP1GAP2, RBM25, RBM8A, RBMS1, RFC2, RFC3, RILPL1, RIMS1, RIMS4, RNF112, RNF138, RNF187, RPLP2, RPS19, RPS21, RPS25, RTL6, RUNX1T1, RXRA, S1PR3, SCAMP2, SCN1B, SEC14L3, SEC24A, SEC31B, SEMA3C, SEMG2, SERP1, SERPINA2, SERPINB9, SERPINE1, SETD1A, SEZ6L2, SF3A2, SGO1, SH3GLB2, SIGLEC15, SIX5, SLC15A2, SLC16A6, SLC1A3, SLC22A4, SLC25A40, SLC2A8, SLC35D1, SLC35F2, SLC35H1, SLC5A1, SLC7A1, SLIT3, SLITRK1, SMAD7, SMO, SMURF2, SMYD3, SNAI2, SNTB1, SNX17, SOCS2, SOX17, SPAG9, SPHK1, SPINT1, SPRED2, SPSB1, SRP68, SRRM2, SRSF10, SSRP1, STIMATE, STIP1, STX4, SUMO1, SYDE2, SYPL1, SYT12, SYTL5, TAP1, TARP, TBC1D4, TBCB, TBR1, TCAP, TCF20, TCF3, TCF7L1, TCTN1, TFDP2, THOC6, THY1, TINAGL1, TLR3, TLR4, TMED3, TMEM151A, TMEM200A, TMEM268, TMEM97, TMLHE, TMPRSS4, TNFRSF12A, TNFRSF19, TNFRSF1B, TNFRSF21, TOP2A, TOP3B, TP53INP2, TPD52, TPX2, TRIM10, TRIM2, TRIM25, TRIM47, TRIOBP, TRIP6, TRMT10C, TTC39B, TUBA1B, TUT4, TXNDC16, TXNIP, UBA6, UBE2D3, UBOX5, UPF1, UQCRB, URGCP, USP14, USP25, VAPA, VWDE, WBP11, WSB2, XKR8, YPEL5, YWHAE, ZBTB45, ZBTB48, ZC3H13, ZFP90, ZG16B, ZGPAT, ZMIZ1, ZMYND8, ZNF124, ZNF197, ZNF428, ZNF573, ZNF587, ZNF703, ZNF76
